Paper: PMC4881558
Source: Rummagene, which extracts columns of genes from supplementary tables. Genes are given as human symbols even where the study used another organism, and not in the table's order.

Column: ijms-17-00736.nxml--Symbol
Caption: of eight genes were recorded with expression changes at 24 h after 177Lu-RIT treatment (**Table 4**)  Expression of genes involved in DNA damage repair in LS-174T i.p. xenografts following treatment with 177Lu-trastuzumab24 h177Lu-TrastuzumabBRCA1BTG2ERCC1EXO1FANCGFEN1LIG1MRE11AMSH2NBNPNKPPRKDCRAD18RAD21RAD51Bp73UNGXPCXRCC2
Genes (19): XRCC2, NBN, EXO1, ERCC1, FANCG, RAD51B, FEN1, RAD21, PNKP, MRE11, PRKDC, BTG2, LIG1, UNG, BRCA1, RAD18, XPC, ARHGAP24, MSH2
